Paper: PMC9606342
Gene lists read by software from the paper's tables and supplementary files (Rummagene). Names were converted to human gene symbols, whatever the organism studied; row order is not kept.

Column: fgene-13-1007108.nxml--Gene
Caption: and expression values of above DEGs, we computed risk score of cervical cancer cases (**Table 1**)  Multivariate cox regression results in the training setTMEM125TFF1DECR2LONRF3DAPL1ANKRD35
Genes (6): ANKRD35, DAPL1, DECR2, LONRF3, TFF1, TMEM125

Column: Table2.XLSX-Sheet1-Metagene
Caption: Click here for additional data file
Genes (767): ABAT, ABCA1, ABCB1, ABCD1, ABHD3, ABTB1, ACADM, ACAP1, ACP5, ACTG1, ACTN4, ACTR3, ADA2, ADAM12, ADAM28, ADAM8, ADAMTS12, ADAMTS3, ADCY9, ADGRE1, ADGRE3, ADRM1, AHCYL1, AHCYL2, AHNAK, AHSA1, AICDA, AIF1, AIM2, AKNA, AKR7A3, AKT3, ALCAM, ALDH1A2, ALDH3A2, ALDH9A1, ALOX15, AMPD2, AMT, ANK1, ANKRD22, ANXA5, APOBEC3A, APOL3, AQP3, AQP9, ARHGAP10, ARHGAP15, ARHGAP25, ARL1, ASB2, ASGR1, ASGR2, ATIC, ATM, ATP10D, ATP5F1A, ATP5F1B, ATP5MG, ATP6V1A, ATP6V1B2, AXL, B3GALNT1, B3GALT2, B3GAT1, BACH2, BASP1, BBS12, BCL11B, BCL2, BCL2L1, BCL6, BIRC3, BIRC5, BLK, BMI1, BRIP1, BST1, BST2, BTN2A2, BTN3A2, BTNL8, BZW2, C1GALT1C1, C1QB, C1QC, C1orf162, C1orf54, C2CD4A, C2CD4B, C3AR1, C5AR2, C5orf15, CA2, CALD1, CAMTA1, CAPG, CAPZA1, CARD8, CASP3, CASP5, CASQ1, CAVIN2, CBX6, CCDC88A, CCL1, CCL13, CCL14, CCL18, CCL20, CCL21, CCL23, CCL26, CCL3L1, CCL3L3, CCL4, CCL5, CCNA1, CCNA2, CCNB1, CCR2, CCR5, CCR7, CCR9, CCT6B, CD101, CD109, CD14, CD151, CD160, CD180, CD19, CD1D, CD2, CD200, CD207, CD209, CD22, CD27, CD300E, CD300LB, CD300LF, CD302, CD33, CD36, CD37, CD38, CD3D, CD3E, CD3G, CD4, CD40, CD47, CD48, CD52, CD53, CD55, CD59, CD6, CD63, CD68, CD69, CD7, CD70, CD72, CD79B, CD83, CD84, CD86, CD8A, CD96, CDA, CDC25C, CDC5L, CDC7, CDH2, CDH3, CDHR1, CDK5, CDK5R1, CDKN3, CEACAM3, CEACAM8, CEBPA, CENPF, CETN3, CFHR3, CFL1, CFLAR, CFP, CHRM3, CHST12, CHST15, CLCN5, CLEC10A, CLEC17A, CLEC1A, CLEC4A, CLEC4C, CLEC5A, CLEC7A, CLEC9A, CLIC2, CLIC3, CLTB, CMA1, CMKLR1, CNPY3, CNPY4, CNR1, CNR2, COL23A1, COL4A1, COL4A4, COL5A3, COX7A2L, CPA3, CPM, CR2, CREB1, CREB3L4, CREB5, CRTAM, CRTC2, CRTC3, CRYBB1, CSE1L, CSF1, CSF1R, CSF2, CSF2RA, CSF3R, CSNK2A2, CSRP2, CSTA, CSTB, CTBS, CTPS1, CTSD, CTSG, CTSS, CTSZ, CXCL1, CXCR1, CXCR2, CXCR4, CXCR6, CYBB, CYLD, CYP27A1, CYP27B1, CYRIA, CYTH1, DAB1, DAB2, DACH1, DAPK1, DAPK2, DAPP1, DARS1, DAXX, DAZAP2, DBNL, DCAF12, DDX17, DDX55, DEPDC5, DGKH, DHFR, DLC1, DLEU7, DLL4, DNAJC12, DOC2B, DOCK9, DPP4, DPYD, DRC2, DUSP14, DUSP2, DUSP6, DYNLL1, DYRK2, EGR3, EIF1, EIF3M, EIF4A1, ELMO2, ELMOD3, EMP1, EMP3, ENC1, ENG, ENPP1, ENTPD5, ERBB3, ESCO2, ETS1, EVI5, EXO1, EXOC6, EXOSC9, EZH2, F11R, F12, F13A1, FABP1, FABP5, FADD, FASLG, FBXO30, FCAR, FCER1A, FCER1G, FCGR1A, FCGR2A, FCGR2B, FCGR2C, FCGR3A, FCGR3B, FCN1, FCRL1, FCRL2, FCRL3, FCRL4, FCRL5, FCRL6, FCRLA, FERMT3, FES, FFAR2, FGF18, FGF2, FGF7, FKBP4, FLT3LG, FN1, FOSB, FOSL1, FOXP3, FPR1, FPR2, FRAT2, FRMD4A, FST, FSTL1, FTL, FUCA1, FURIN, FUT4, FUT5, FYN, FZD2, FZR1, GAB3, GABARAP, GASK1B, GATA2, GATA3, GATM, GBP3, GDE1, GEMIN6, GFPT2, GIPR, GLIPR1, GLS2, GLUD1, GM2A, GMPR, GNAI1, GNG7, GNLY, GPR137B, GPR18, GPR183, GPR25, GPR27, GPR65, GPRC5C, GPSM3, GPT2, GPX1, GRB2, GREM2, GRIN1, GSS, GSTA4, GUSB, GZMA, GZMH, GZMK, GZMM, HAL, HAPLN3, HAVCR1, HDAC9, HDC, HDGFL2, HELLS, HEY1, HIGD1A, HIVEP2, HK3, HLA-DMB, HLA-DOB, HLA-DPA1, HLA-DPB1, HLA-DQA1, HLA-DQA2, HLA-E, HNMT, HOXA1, HRH1, HS2ST1, HS3ST1, HSD11B1, HSPA4, HSPA6, HSPB6, HTR2B, HUNK, HVCN1, IARS1, ICAM2, ICAM3, IDH3A, IFI16, IFITM2, IFT80, IGF1, IGF2, IGFBP5, IGSF6, IKZF1, IL10RB, IL12A, IL17A, IL17C, IL17F, IL17RA, IL17RC, IL17RE, IL18BP, IL1RN, IL21R, IL23A, IL26, IL2RB, IL32, IL34, IL3RA, IL4R, IL5RA, ILDR1, INKA2, INPP5F, IRAG2, IRF1, ISM2, ITGA2B, ITGA4, ITGA9, ITGAL, ITGAM, ITGB1, ITGB2, ITGB4, ITIH2, ITK, IVNS1ABP, KANK2, KDM4C, KIF11, KIR2DL1, KIR2DL2, KIR2DL3, KIR2DS1, KIR2DS2, KIR2DS4, KIR2DS5, KIR3DL1, KIR3DL2, KIRREL3, KLF5, KLHL21, KLHL7, KLRC1, KLRF1, KLRG1, KNTC1, KRT23, KRT80, KRT86, L1CAM, LAIR2, LAMC1, LAMP2, LAMP3, LCK, LCORL, LDB3, LGALS1, LGMN, LILRA5, LILRB5, LIME1, LIPA, LMNB1, LONRF3, LRP1, LRRC32, LRRC42, LSP1, LST1, LTC4S, LTK, MAGED1, MAK, MAN1B1, MAPK7, MARCKSL1, MARCO, MBP, MC5R, MDH1, METRNL, METTL21A, MFAP3L, MGAM, MICA, MICAL3, MICB, MINPP1, MLST8, MMD, MMP12, MMP15, MMP25, MNDA, MOCOS, MPL, MPZL1, MRC1, MS4A1, MS4A2, MS4A6A, MSRB1, MYC, MYL6B, NAA16, NCAM1, NCF1, NCOA4, NCR1, NCR2, NDUFB9, NEFL, NFATC2IP, NFKBIA, NIBAN3, NKG7, NME8, NOL11, NOS2, NOTCH3, NPL, NR4A3, NRP1, NRP2, NTRK1, NUCB2, NUF2, OFD1, OGT, OSBPL1A, P2RX5, P2RY10, P2RY14, PARVG, PDCD1, PDCD1LG2, PDCD6, PDE4B, PDE6C, PDGFRL, PDIA4, PDPN, PELO, PGGHG, PHLDA1, PHRF1, PIK3IP1, PILRA, PKD2L2, PKM, PLA2G4A, PLAU, PLEK, PNOC, PNPLA6, PORCN, PQBP1, PRC1, PRDX1, PROK2, PRSS23, PSAP, PSAT1, PSMC4, PTGDR2, PTGER2, PTGES2, PTGIR, PTGS1, PTGS2, PTRH2, RAB1A, RAB27B, RAB38, RAE1, RAET1E, RALB, RARA, RBMS3, RCSD1, RDX, REPS1, RETNLB, RETREG1, RGS1, RGS16, RHOA, RNASE2, RNASE3, RNF125, RNF128, RNF141, RPL37A, RPS24, RPS7, RPS9, RRAGD, RRP12, RTKN2, RUBCN, RUNX2, RYR1, S100A12, S100A4, S100A8, S100A9, SAMSN1, SAV1, SCG2, SDCBP, SEC14L1, SELE, SELL, SELP, SERTAD2, SETD7, SFXN3, SH2D6, SH3KBP1, SIGLEC1, SIGLEC10, SIGLEC14, SIGLEC5, SIGLEC6, SIGLEC7, SIGLEC8, SIGLEC9, SIK1, SIRPA, SIRPG, SIT1, SKAP1, SLA, SLAMF9, SLC15A3, SLC18A2, SLC25A37, SLC35B3, SLC6A4, SLC7A7, SMAD4, SMCO4, SNURF, SORL1, SOX5, SP100, SPCS3, SPIB, SPP1, SRA1, ST3GAL6, ST8SIA4, STAB1, STAC, STAP1, STAT5A, STAT5B, STEAP4, STX4, SYNM, TACSTD2, TAGAP, TAL1, TBX21, TCL1A, TEX264, TFEC, THBD, THUMPD2, TIGIT, TIMM13, TIPIN, TLR8, TLR9, TMBIM6, TMED2, TMPRSS3, TNFAIP2, TNFRSF10C, TNFRSF11A, TNFRSF17, TNFRSF1A, TNFRSF6B, TNFSF14, TNIP2, TOGARAM2, TOX4, TPK1, TRADD, TRAF1, TRAF3IP2, TRAT1, TREM1, TREM2, TREML1, TREML4, TRIB2, TSLP, TXNIP, TYRO3, UBA52, UBASH3A, UBD, ULBP1, UPK3A, UPP1, UQCRB, USP9Y, VCAM1, VIM, VNN1, VNN2, WIPF1, WNT5B, XPO6, XRCC6, YBX2, ZAP70, ZCCHC2, ZCRB1, ZEB2

Column: Table7.XLSX-Sheet1-Gene
Caption: Click here for additional data file
Genes (26): ACAP2, AIM2, ANKRD35, ANXA8L1, DAPL1, DECR2, DSP, EXOC6B, FRMD8, HSPA2, KCNK6, LONRF3, MUC13, NCCRP1, NPL, OAS3, SGK1, SLAMF8, SOX15, SOX2, TFF1, TMEM125, TMEM98, TP63, TYMP, VSNL1

Column: Table6.XLSX-Sheet1-DEGs
Caption: Click here for additional data file
Genes (449): A2ML1, ABCC3, ACAP2, ACCS, ACY3, ADH7, AGAP4, AGFG1, AIDA, AIM2, AKR7A3, AKR7L, ANKRD35, ANKS4B, ANO1, ANXA8L1, APOBEC3A, AQP7, ARFGAP2, ARHGAP25, ASAP1, ASIC2, ATP7B, B2M, B4GALNT4, BCL11A, C1QB, C1QBP, C1QC, CA9, CALML3, CALML5, CAMLG, CAPN9, CAPNS2, CBX4, CCDC15, CCDC33, CCDC86, CCL19, CCL5, CCR6, CCR7, CD163, CD19, CD1A, CD2, CD38, CD3D, CD48, CD6, CDCP1, CDH16, CDH3, CDK2AP1, CEP164, CEP295, CERS3, CHIC2, CHMP5, CIMAP1B, CLASP1, CLCA2, CLCNKA, CLDN1, CLDN2, CLDN3, CLRN3, CMTR1, CNOT1, CNPY2, CNPY3, COG7, COL6A2, COQ2, CPOX, CRNN, CRTC3, CSTA, CTLA4, CTSE, CUEDC1, CXCL10, CXCL13, CYP2S1, CYTH2, DAPL1, DCAF10, DCAF7, DCDC2, DCTPP1, DECR2, DENND4B, DGCR6L, DLGAP5, DNAH2, DNAI1, DNALI1, DNASE1L3, DRC10, DSC2, DSC3, DSG2, DSG3, DSP, DUOXA1, ECSCR, ECT2, EGFL6, EHBP1L1, EIF3L, ELAPOR1, ELL2, EPHA1, EPOR, EPS8L3, ERAP2, ERI3, ERN2, ESRP1, ETV7, EVI2A, EXOC6B, EZR, FAM13B, FAM193B, FBN3, FBRS, FBXL6, FBXO45, FCRLA, FGD2, FGF11, FGFBP1, FNDC3B, FOXA3, FOXE1, FOXJ1, FOXN1, FRMD8, GATA4, GBP5, GBP6, GCLM, GCNT3, GDF15, GIMAP5, GJC2, GLI2, GM2A, GNA15, GPR65, GPR87, GPX8, GRHL3, GRK2, GSDMC, GTF2H3, GTF3A, GULP1, GZMA, GZMB, H2AC19, H2BC15, H3C13, H3C15, H4C15, HAS3, HES2, HES5, HGD, HKDC1, HLA-B, HLA-DOB, HLA-DRA, HLA-F, HMGB2, HNRNPA2B1, HNRNPH1, HNRNPK, HNRNPM, HOXA10, HOXA13, HOXB8, HOXB9, HSP90AA1, HSPA2, HSPB7, ICOS, IDO1, IFFO2, IFI27L1, IL20RB, IL2RA, IL36G, IL7R, IRX5, KANSL3, KAT2B, KAZALD1, KCNF1, KCNK6, KCNS1, KIF12, KIF1A, KIF22, KLHDC7B, KLHL24, KLK1, KLK4, KRABD3, KRT13, KRT14, KRT15, KRT31, KRT5, KRT6A, KRT6B, KRT6C, KRT78, KRT9, L2HGDH, LAMTOR2, LDHA, LGALS7, LGALS7B, LIF, LLPH, LONRF3, LRRC26, LRRC31, LUC7L3, LY6D, LY6H, LYAR, LYPD3, LYRM7, LYZ, MAGED4, MAPK15, MED14, MED30, METTL1, METTL16, MEX3D, MFSD6, MMP9, MMS19, MOB4, MORF4L2, MPHOSPH10, MPHOSPH9, MUC13, MUC21, MUL1, MYBPHL, MYH9, MYO1A, MYOF, NBPF11, NBPF15, NCCRP1, NDUFA2, NECTIN4, NEMP2, NEU4, NFKBIA, NKG7, NLRC3, NME5, NOP10, NPL, NPW, NTRK2, NUCKS1, NYNRIN, OAS3, ODAD4, OGFRL1, ONECUT2, OSGIN1, OXNAD1, P2RY1, PAWR, PAX8, PDXDC1, PERP, PGLYRP3, PHRF1, PIGR, PIN4, PKP1, PLA2G10, PLA2G3, PLAC8, PLCH2, PLEKHA6, POGLUT1, POM121C, POTEF, POU2AF1, PPIAL4A, PPP1R9A, PPP2CA, PPP2CB, PRAG1, PRKCB, PROM1, PRSS27, PTAR1, PTBP3, PTCH1, PTPN6, PTPRC, RAB17, RAB4B, RAB7B, RABGAP1L, RASAL3, RAX2, RBM3, RCN1, RFX7, RHCG, RHOU, RHPN2, RNASE7, RNASEK, RNF7, ROMO1, RSPH1, S100A2, S100A7A, S100A8, S100A9, S1PR5, SAC3D1, SACK1A, SACK1C, SBSN, SCML4, SCO2, SELL, SEMA3B, SERPINB13, SERPINB3, SERPINB4, SERPINB5, SERPINB8, SFN, SFTA2, SGK1, SH3GL2, SHROOM3, SIDT2, SIGLEC14, SIX3, SLAMF6, SLAMF8, SLC22A11, SLC29A4, SLC39A5, SLC44A4, SLC52A1, SNRNP25, SNRNP40, SOX15, SOX2, SP110, SPACA6, SPDEF, SPINK1, SPINK5, SPNS2, SPON2, SPRR1A, SPRR1B, SPRR2A, SPRR2B, SPRR2E, SPRR3, SRGN, SRPRB, STK17B, STMN2, SYDE1, TAGLN2, TAOK3, TBC1D10B, TBC1D10C, TBL2, TCEAL2, TCTN1, TENM4, TEX264, TFDP1, TFF1, TFG, TGM1, TJP3, TM4SF4, TM4SF5, TMC5, TMEM125, TMEM139, TMEM33, TMEM79, TMEM88, TMEM98, TMPRSS11D, TMPRSS11E, TMT1B, TNFRSF13B, TNFSF10, TOGARAM2, TP63, TPST2, TRIM15, TRIM31, TRNP1, TSEN15, TTC9, TTLL6, TUBA1C, TULP3, TYMP, UBA1, UBE2Z, UBR5, UPK3BL1, VEGFA, VSIG2, VSNL1, WDR18, WDR76, XPO6, YPEL3, YY1, ZBTB22, ZBTB32, ZBTB42, ZBTB7C, ZC3H12D, ZNF385A, ZNF672, ZNF683, ZNF750, ZNF841, ZNF845

Column: Table5.XLSX-Sheet1-DEGs
Caption: Click here for additional data file
Genes (2190): A2ML1, ABCA12, ABCA13, ABCC3, ABCC5, ABCC6, ABHD14A, ABI1, ABO, ABTB3, ACAA2, ACADL, ACAP2, ACBD4, ACBD7, ACE, ACE2, ACKR2, ACP3, ACP5, ACP6, ACSF2, ACSL1, ACSL5, ACSM3, ACTBL2, ACVR1C, ACY3, ADA2, ADAD2, ADAM23, ADAMDEC1, ADAP1, ADCY6, ADGRA3, ADGRB2, ADGRD2, ADGRE5, ADGRF4, ADGRG2, ADGRL2, ADH7, ADM, ADPRHL1, ADRA1B, ADRA2C, ADRB2, AFAP1, AGL, AGR2, AGR3, AGT, AHDC1, AHNAK, AHNAK2, AIF1, AIF1L, AIM2, AKAP12, AKAP19, AKR1B1, AKR1B10, AKR1B15, AKR1C1, AKR1C2, AKR7A3, ALDH1A2, ALDH1A3, ALDH1B1, ALDH3A1, ALDH3B1, ALDH3B2, ALDH4A1, ALDH7A1, ALDOC, ALOX12, ALOX12B, ALOX15B, ALOXE3, ALPG, ALPK3, ALPP, AMIGO2, AMOT, AMTN, ANG, ANKRD1, ANKRD10, ANKRD18B, ANKRD22, ANKRD29, ANKRD35, ANKRD65, ANKS4B, ANO5, ANPEP, ANXA1, ANXA10, ANXA3, ANXA4, ANXA8, ANXA8L1, AOAH, AOC1, AOPEP, AP2B1, APBB1IP, APLN, APOBEC1, APOBEC3A, APOBEC3B, APOBEC3C, APOL1, AQP3, AQP5, AQP6, AQP7, ARAP2, ARFGEF3, ARHGAP23, ARHGAP25, ARHGAP26, ARHGAP29, ARHGAP30, ARHGAP4, ARHGAP44, ARHGEF17, ARHGEF19, ARHGEF26, ARHGEF38, ARHGEF4, ARL11, ARL14, ARL4D, ARMC3, ARMC9, ARMCX2, ARNT2, ARSF, ARSI, ARSL, ARX, ASB2, ASPG, ASPHD1, ASPNAT, ASRGL1, ATAD3C, ATP11B, ATP12A, ATP1B3, ATP2A3, ATP6V0A4, ATP6V1B1, ATP6V1C2, ATP7B, AVPI1, AXIN2, AZGP1, B3GNT3, B3GNT5, B3GNT7, B3GNT8, B4GALNT1, B4GALT1, B9D1, BACE2, BAG2, BAG3, BAIAP3, BAMBI, BARX2, BBC3, BBOX1, BCAM, BCL11A, BCL11B, BCL2L10, BCL2L15, BDKRB1, BEND7, BEST4, BEX2, BICC1, BICD2, BIK, BIN1, BIRC3, BIRC7, BMP3, BMP4, BMP7, BMPR1B, BNC1, BNIPL, BPIFA1, BPIFA2, BPIFB1, BRSK1, BTBD3, BTK, C11orf16, C11orf86, C12orf56, C16orf89, C1QA, C1QB, C1QC, C1QTNF6, C1orf21, C2, C20orf96, C22orf23, C2CD4A, C2orf15, C2orf72, C3, C3AR1, C3orf70, C4A, C4B, C4BPA, C4BPB, C6orf118, C7orf57, C9orf152, CA12, CA2, CA8, CA9, CABLES1, CABP4, CACFD1, CACNA1D, CACNA2D1, CACNA2D3, CACNB1, CACNG4, CACNG6, CADM1, CADPS2, CALHM6, CALML3, CALML5, CAMK2N1, CAMSAP1, CAP2, CAPN13, CAPN14, CAPN5, CAPN8, CAPN9, CAPNS2, CAPS, CAPSL, CARD10, CARD18, CARD6, CASK, CASP1, CATIP, CATSPERB, CAV2, CBFA2T3, CBR1, CBR3, CCDC160, CCDC177, CCDC187, CCDC190, CCDC198, CCDC33, CCDC40, CCDC57, CCDC68, CCDC74A, CCDC74B, CCDC8, CCK, CCL15, CCL17, CCL19, CCL22, CCL28, CCN1, CCN2, CCNA1, CCNO, CCR1, CCR4, CCR5, CD109, CD151, CD163, CD164L2, CD1A, CD1C, CD1E, CD2, CD200R1, CD207, CD274, CD320, CD36, CD3E, CD4, CD40, CD44, CD48, CD53, CD55, CD63, CD79A, CD84, CD86, CD9, CDC42BPA, CDC42EP2, CDC42EP5, CDC42SE1, CDH16, CDH17, CDH2, CDH3, CDH4, CDH6, CDHR1, CDHR2, CDHR5, CDK14, CDK5R1, CDKN1A, CDKN1C, CDKN2B, CDON, CDR2L, CEBPA, CECR2, CEL, CELSR2, CEMIP2, CENPV, CEP112, CEP126, CEP19, CERS3, CES1, CFAP100, CFAP144, CFAP157, CFAP184, CFAP210, CFAP221, CFAP263, CFAP276, CFAP300, CFAP43, CFAP45, CFAP46, CFAP73, CFAP77, CFAP90, CFAP91, CFAP96, CFB, CFI, CFL2, CFTR, CGN, CGNL1, CH25H, CHDH, CHGA, CHI3L1, CHIT1, CHKA, CHL1, CHN1, CHP2, CHRNA9, CHRNB4, CHST2, CHST4, CHST6, CHST7, CIART, CIMAP2, CIMAP3, CIMIP1, CIMIP2C, CIMIP5, CITED4, CKB, CLCA2, CLCA4, CLCF1, CLCN4, CLCNKB, CLDN1, CLDN10, CLDN2, CLDN3, CLDN6, CLDN8, CLDN9, CLDND1, CLEC10A, CLEC12A, CLEC2A, CLEC2B, CLEC7A, CLGN, CLIC2, CLIC5, CLIC6, CLIP2, CLIP4, CLMN, CLMP, CLPSL1, CLPSL2, CLRN3, CMBL, CMIP, CMTM7, CMTM8, CNFN, CNTFR, CNTN1, COBL, COBLL1, COL12A1, COL18A1, COL4A2, COL7A1, COL9A2, COL9A3, COPZ2, COXFA4L2, CP, CPA6, CPAMD8, CPD, CPLX1, CPNE8, CRABP1, CRABP2, CRACR2B, CRCT1, CREB3L1, CRELD1, CRIM1, CRIP1, CRIP2, CRIPTO, CRISP3, CRNN, CROT, CRYAB, CRYBG1, CRYBG2, CRYBG3, CRYM, CSF1R, CSF2RB, CSRP2, CST4, CSTA, CSTB, CSTPP1, CT83, CTCFL, CTH, CTNNAL1, CTNNBIP1, CTNND1, CTSE, CTSF, CTSV, CTXN1, CUEDC1, CUTA, CWH43, CXCL1, CXCL10, CXCL11, CXCL13, CXCL14, CXCL2, CXCL3, CXCL5, CXCL9, CXCR2, CXCR3, CXXC5, CYBB, CYBRD1, CYP27C1, CYP2B6, CYP2E1, CYP2S1, CYP4B1, CYP4F11, CYP4F22, CYP4F3, CYP7B1, CYSRT1, CYSTM1, DACH1, DACT2, DAPK1, DAPL1, DAPP1, DAW1, DCAF12L1, DCDC2, DDAH1, DDAH2, DECR2, DEF6, DEGS2, DENND2A, DENND2C, DENND5B, DENND6B, DEPTOR, DGKA, DGKD, DIP2B, DIPK2A, DLL1, DLX4, DLX5, DMBT1, DMBX1, DNAAF11, DNAAF3, DNAH14, DNAI1, DNAI4, DNAI7, DNAJB1, DNAJB13, DNAJC10, DNAJC12, DNAJC15, DNAJC22, DNAJC6, DNALI1, DNASE1L3, DOC2B, DOCK5, DOK2, DOK4, DOK7, DPP4, DPT, DQX1, DRAM1, DRC1, DRC10, DRC12, DRC2, DRC7, DRD2, DSC2, DSC3, DSG1, DSG3, DSP, DST, DTX4, DUOX1, DUOX2, DUOXA1, DUOXA2, DUSP10, DUSP4, DUSP7, DYDC2, DYNAP, DYNLT3, E2F2, ECHDC3, ECI2, ECM1, EDARADD, EDDM13, EEIG1, EFCAB12, EFCC1, EFHC1, EFHC2, EFHD1, EFNA2, EFNA3, EFNA5, EFNB1, EFS, EGFL6, EGFR, EHD3, EHF, EIF5A2, ELAPOR1, ELFN2, ELK3, ELOVL4, EMID1, EMP1, EMX2, EN1, ENC1, ENKD1, ENKUR, ENO3, ENPP1, ENPP3, ENPP4, ENPP5, ENTPD2, ENTPD8, EPB41L4B, EPCAM, EPDR1, EPHA1, EPHA10, EPHA2, EPHA4, EPHB2, EPHB3, EPHB6, EPHX2, EPHX3, EPHX4, EPOR, EPS8, EPS8L1, EPS8L3, ERBB4, ERFE, ERGIC1, ERICH2, ERICH3, ERICH5, ERLN, ERMAP, ERN2, ERP27, ETV3, EVA1A, EVI2A, EVI2B, EVPL, EXOC6B, EYA1, EYA4, F2RL1, F3, FA2H, FABP12, FABP4, FABP5, FABP6, FADS1, FADS3, FAIM2, FAM107A, FAM107B, FAM110C, FAM117B, FAM131C, FAM135A, FAM13A, FAM149A, FAM167A, FAM171A2, FAM174B, FAM227A, FAM229B, FAM240C, FAM25A, FAM43A, FAM47E, FAM81A, FAM81B, FAM89A, FARP1, FAT2, FBLN5, FBN3, FBP1, FBXL2, FBXO16, FBXO27, FCER1A, FCER1G, FCGR3A, FCGRT, FCHO1, FDCSP, FERMT1, FERMT2, FETUB, FGF11, FGF18, FGF19, FGFBP1, FGFR1, FGFR3, FGFR4, FGFRL1, FGL1, FGL2, FHL2, FIBCD1, FKBP10, FKBP1B, FLRT3, FLYWCH1, FMO1, FMO4, FMO5, FMOD, FN3K, FNDC11, FOLR1, FOSL1, FOXA2, FOXA3, FOXC2, FOXD3, FOXE1, FOXJ1, FOXL1, FOXN1, FOXN4, FPR3, FRAS1, FREM2, FRMD5, FRMD6, FRMD8, FRRS1, FRY, FSCN1, FST, FSTL1, FSTL3, FSTL4, FUT4, FUZ, FXYD3, FXYD4, FYB1, FYB2, FZD2, FZD3, FZD4, FZD6, FZD8, FZD9, G0S2, GABRE, GABRQ, GAD1, GAL3ST1, GAL3ST2, GAL3ST4, GALM, GALNT10, GALNT12, GALNT14, GALNT6, GALNT7, GATA2, GATA4, GATA6, GBP1, GBP4, GBP5, GBP6, GCK, GCLC, GCNT1, GCNT2, GCNT3, GCSAM, GDA, GDAP1, GDF15, GDPD5, GFOD1, GFPT1, GHDC, GHR, GIMAP4, GIMAP7, GJA1, GJB1, GJB2, GJB3, GJB4, GJB5, GJB6, GJC1, GJC2, GKAP1, GLB1, GLB1L, GLB1L2, GLI3, GLIS2, GLIS3, GLOD5, GLRB, GLRX, GLTP, GLYCTK, GM2A, GMDS, GMPR, GNA14, GNA15, GNAI1, GNAZ, GNE, GNG12, GOLM1, GOLT1A, GPC1, GPC2, GPC4, GPD1, GPNMB, GPR153, GPR157, GPR15LG, GPR160, GPR173, GPR35, GPR39, GPR68, GPR87, GPRC5A, GPRC5C, GPSM1, GPSM2, GPT, GPX2, GPX8, GRAMD1A, GRAMD1B, GRAMD4, GRB14, GRHL1, GRHL3, GRIN2D, GSDMC, GSTA4, GSTM1, GYG2, GZMK, HABP2, HAGHL, HAP1, HAS2, HAS3, HAVCR2, HBEGF, HCAR2, HCAR3, HCK, HEPHL1, HERC6, HES2, HES5, HES6, HGD, HHLA2, HID1, HIVEP3, HK3, HKDC1, HLA-DMA, HLA-DQA2, HLF, HMGB3, HNF1A, HNF1B, HNF4A, HNF4G, HOPX, HORMAD1, HOXA7, HOXA9, HOXB13, HOXB3, HOXB5, HOXB6, HOXB8, HOXB9, HOXC11, HOXC4, HOXC6, HOXC8, HOXC9, HOXD10, HOXD11, HOXD13, HPGD, HPN, HR, HRCT1, HS3ST4, HS6ST2, HSH2D, HSPA2, HSPA4L, HSPA6, HSPB1, HTR1D, HTR3A, HTR7, HYCC1, ICA1, ICOS, IFFO2, IFI16, IFITM1, IFITM2, IFITM3, IFT22, IFTAP, IGF2, IGF2BP1, IGF2BP2, IGFALS, IGFBP3, IGFBP5, IGFBP7, IGFL1, IGSF3, IGSF6, IGSF9, IHH, IKZF1, IL10RA, IL12A, IL12RB2, IL17RB, IL1A, IL1RAP, IL1RN, IL20RB, IL2RB, IL34, IL36A, IL36G, IL36RN, IL6, INHA, INHBB, INKA1, INPP1, INPP5F, INPP5J, INPPL1, INSR, IP6K3, IPPK, IQANK1, IQCE, IQGAP2, IRAG2, IRF5, IRF6, IRS2, IRX2, IRX4, IRX5, ISL1, ISYNA1, ITGA1, ITGA10, ITGA2, ITGA2B, ITGA6, ITGAL, ITGB2, ITM2C, ITPK1, ITPKC, ITPRIP, IVD, IVL, JAG1, JAK2, JAML, JARID2, JHY, JPH2, JSRP1, JUP, KANK1, KANK2, KANK4, KAZALD1, KBTBD11, KCND3, KCNH2, KCNH3, KCNJ12, KCNK15, KCNK3, KCNK5, KCNK6, KCNK7, KCNN4, KCNQ1, KCNS1, KCTD1, KCTD14, KCTD15, KDELR3, KIAA0319, KIAA1549, KIF12, KIF9, KIFC3, KISS1, KLC3, KLF4, KLF8, KLHDC7A, KLHDC8A, KLHDC9, KLHL14, KLHL21, KLHL23, KLHL29, KLHL30, KLK12, KLRG2, KPRP, KREMEN2, KRT1, KRT10, KRT13, KRT14, KRT15, KRT16, KRT18, KRT24, KRT3, KRT31, KRT33A, KRT4, KRT5, KRT6A, KRT6B, KRT6C, KRT7, KRT75, KRT78, KRT8, KRT81, KRT9, KRTDAP, L1CAM, LAD1, LAMB1, LAMB2, LAMP3, LANCL3, LARP6, LBP, LCE1C, LCE3A, LCE3D, LCE3E, LCN12, LCN2, LCP1, LDAF1, LDLRAD1, LEFTY1, LFNG, LGALS3BP, LGALS4, LGALS7, LGALS7B, LGI3, LGR6, LHFPL7, LIF, LILRB4, LIMCH1, LIPM, LLGL2, LMO7, LMTK1, LONRF3, LOXL2, LPAR3, LPAR5, LPAR6, LPCAT1, LPIN2, LRATD1, LRFN4, LRG1, LRP1, LRP5, LRRC10B, LRRC17, LRRC23, LRRC26, LRRC31, LRRC4, LRRC43, LRRC46, LRRC73, LRRC75A, LRRC8A, LRRIQ1, LRRIQ4, LRRN1, LSP1, LTB4R, LTB4R2, LTK, LXN, LY6D, LY6G6C, LY86, LYLDT1, LYPD1, LYPD3, LYPD5, LYPD6, LYPD6B, LZTS3, MAB21L3, MACROD1, MACROD2, MACROH2A2, MAF, MAFB, MAK, MAL, MALL, MALT1, MAOA, MAP1S, MAP3K6, MAP7D2, MAPK15, MAPK6, MAPK8IP1, MAPKBP1, MAPRE3, MARCO, MARK1, MAST4, MATN3, MB, MBD2, MCC, MCF2L, MCIDAS, MCOLN3, MCRIP1, MCRIP2, MDFI, MDH1B, ME1, ME3, MEAK7, MEI1, MESP1, MEST, METAP1, METRN, MEX3A, MFAP3L, MFN2, MFSD6L, MGAT3, MGAT5B, MIA, MICAL2, MICALL1, MID2, MISP, MITF, MKX, MLPH, MLXIPL, MMEL1, MMP12, MMP13, MMP15, MMP28, MMP7, MMP9, MNDA, MNS1, MNX1, MOAP1, MOCS1, MORC3, MORC4, MORN2, MORN4, MORN5, MPEG1, MPP7, MPV17L, MPZL2, MRC1, MREG, MRLN, MROH6, MS4A1, MS4A4A, MS4A6A, MS4A8, MSI1, MSI2, MSLN, MSN, MSR1, MST1R, MSX1, MSX2, MT1A, MT1F, MT1M, MT1X, MTHFD1L, MTSS1, MTURN, MUC1, MUC13, MUC15, MUC16, MUC2, MUC21, MUC5AC, MUC5B, MUC6, MX1, MXD1, MYADM, MYC, MYCBP2, MYCL, MYEF2, MYL9, MYO15B, MYO1A, MYO5A, MYO7B, MYRF, MYRIP, N4BP1, N4BP3, NAT14, NBEA, NCCRP1, NCF1, NCK1, NCKAP1L, NCMAP, NDRG1, NDRG2, NDRG4, NECTIN1, NECTIN3, NECTIN4, NEDD9, NEFL, NEIL1, NEK5, NEK6, NEU4, NEURL1, NFATC4, NFE2, NFE2L2, NFIB, NGB, NGFR, NHERF1, NHERF2, NHLH2, NIBAN1, NICOL1, NID1, NIPAL2, NIPAL4, NKAIN4, NKPD1, NKX2-3, NLRP1, NLRP7, NME4, NME5, NMNAT2, NMNAT3, NMU, NNMT, NOD2, NOG, NOL4L, NOSTRIN, NOTCH1, NOTCH2, NOTCH3, NPBWR1, NPDC1, NPHP1, NPL, NPR2, NPTXR, NPW, NR1D1, NR2F2, NR4A1, NRARP, NRGN, NRIP3, NRN1, NSG1, NSUN7, NT5E, NTF4, NTHL1, NTN4, NTRK2, NTS, NUDT11, NUPR1, NWD1, NXNL2, NXPH4, OAS1, OAS2, OAS3, OBSL1, OCEL1, ODAD1, ODAD3, ODAD4, OGFRL1, OLFM1, OLFML2A, ONECUT2, OSBP2, OSBPL10, OSBPL7, OSGIN1, OSTF1, OTOP3, OVOL1, OVOL2, OXTR, P2RX7, P2RY1, P2RY13, P2RY2, P3H2, P3H3, P4HTM, PABPC1L, PACRG, PACSIN1, PADI1, PADI2, PADI3, PALM3, PALMD, PAPSS2, PARD3, PARD3B, PARD6A, PARD6B, PARD6G, PARP9, PARVA, PATZ1, PAX8, PAX9, PBLD, PCOLCE2, PCP4L1, PCSK1N, PCSK9, PCTP, PCYT1A, PDE3A, PDE4A, PDE4C, PDE4D, PDE8B, PDE9A, PDGFC, PDGFRL, PDK4, PDZK1, PECR, PEG10, PER3, PERM1, PERP, PGAP6, PGD, PGF, PGGHG, PGLYRP3, PGLYRP4, PGM2, PGM2L1, PGPEP1, PHLDA3, PHLDB1, PHLDB3, PHYH, PHYHD1, PIERCE1, PIERCE2, PIGN, PIGR, PIGT, PIH1D2, PIM1, PIP, PIP5K1B, PIR, PITX1, PITX2, PIWIL1, PIWIL4, PKDCC, PKIG, PKN1, PKP1, PKP2, PLA2G10, PLA2G2D, PLA2G3, PLA2G4E, PLA2G4F, PLA2G7, PLAAT2, PLAAT3, PLAAT4, PLAC8, PLAT, PLAU, PLBD1, PLCB4, PLCD1, PLCH1, PLCH2, PLCL2, PLD1, PLD4, PLEK, PLEKHA4, PLEKHA6, PLEKHB1, PLEKHD1, PLEKHG4B, PLEKHG5, PLEKHH1, PLEKHN1, PLEKHS1, PLIN5, PLP2, PLS1, PLSCR4, PLXNA2, PLXNB3, PMAIP1, PMEL, PMEPA1, PNKD, PNLDC1, PNMA2, PNMA5, PNMA6A, PNMA8A, PNMT, PNPLA2, PODXL, POF1B, POPDC3, POU2AF1, POU3F1, PPIL6, PPL, PPM1H, PPM1J, PPP1R13L, PPP1R14D, PPP1R1B, PPP1R26, PPP1R36, PPP1R9A, PPP2R2C, PPP2R3A, PRAC2, PRDM1, PRICKLE3, PRIMA1, PRKAA2, PRKAB1, PRKCA, PRKCG, PRKCH, PRKX, PRNP, PROC, PROM1, PROM2, PROS1, PROSER2, PRR15, PRR15L, PRR29, PRR36, PRR5L, PRRG4, PRRT1, PRRT3, PRRT4, PRSS2, PRSS23, PRSS27, PRSS50, PRXL2A, PRXL2B, PSORS1C2, PTGDS, PTGS1, PTGS2, PTHLH, PTOV1, PTP4A1, PTPN13, PTPRC, PTPRG, PTPRR, PTPRU, PTPRZ1, PXDN, PYCR1, PYGL, PYROXD2, QPCT, QPCTL, QPRT, QRFPR, RAB17, RAB20, RAB27B, RAB34, RAB36, RAB38, RAB7B, RAC3, RADX, RAET1E, RAET1G, RAET1L, RAMP1, RANBP17, RAP1GAP, RAP2B, RAPGEF5, RAPGEFL1, RARA, RARB, RARG, RARRES1, RASA3, RASD1, RASGRP1, RASSF5, RASSF7, RBMS2, RBP4, RBP7, RBPMS, RBPMS2, RCN1, RCN3, RCOR2, RCSD1, RDH12, RDH16, RDM1, REC8, REEP2, REEP4, REL, RELCH, REPS2, RETREG1, RFK, RFLNA, RFX3, RGL3, RGMA, RGS12, RGS14, RHBDL1, RHBDL2, RHCG, RHOB, RHOBTB2, RHOU, RHOV, RHPN1, RHPN2, RIBC1, RIMBP2, RIMKLA, RIMKLB, RIMS3, RIPK4, RIPPLY3, RNASE4, RNASE6, RNASE7, RND1, RND3, RNF152, RNF157, RNF168, RNF182, RNF183, RNF186, RNF19B, RNF225, RNFT2, ROPN1L, RORA, RORC, RPRML, RPS6KA2, RRAD, RSAD2, RSPH1, RSPH4A, RTBDN, RTL8B, RTN4RL1, RUSC2, RYR1, S100A12, S100A13, S100A14, S100A16, S100A2, S100A3, S100A6, S100A7, S100A7A, S100A8, S100A9, S100B, S100P, S1PR5, SAA1, SAA2, SAA2-SAA4, SAA4, SACK1A, SACK1B, SACK1C, SACK1D, SACK1F, SACK1G, SALL1, SALL2, SALL4, SAMD9, SAMD9L, SAMSN1, SASH3, SBSN, SCARB1, SCARF2, SCCPDH, SCEL, SCGB1D2, SCGB2A1, SCGB3A1, SCN1B, SCNN1B, SCNN1G, SCX, SDC1, SDCBP2, SDR9C7, SDSL, SEC14L6, SEL1L3, SELENBP1, SELENOP, SEMA3A, SEMA3B, SEMA4B, SEMA4G, SERPINA1, SERPINA4, SERPINA5, SERPINB11, SERPINB12, SERPINB13, SERPINB2, SERPINB3, SERPINB4, SERPINB5, SERPINB6, SERPINB8, SERPINH1, SERTAD2, SERTM1, SESN3, SEZ6L2, SFN, SFRP2, SFTA2, SGCE, SGK1, SGK2, SH2D1A, SH3BGRL2, SH3BGRL3, SH3BP1, SH3GL3, SH3RF1, SH3RF2, SHANK2, SHH, SHISA2, SHOC1, SHOX2, SHROOM2, SHROOM3, SIGIRR, SIGLEC1, SIGLEC10, SIPA1L2, SIX1, SIX3, SIX4, SKAP1, SLAIN1, SLAMF7, SLAMF8, SLC10A6, SLC12A2, SLC12A6, SLC12A7, SLC13A2, SLC16A1, SLC16A3, SLC16A4, SLC16A5, SLC17A9, SLC19A1, SLC20A2, SLC22A4, SLC23A1, SLC25A27, SLC25A43, SLC27A1, SLC27A2, SLC28A2, SLC28A3, SLC29A2, SLC2A1, SLC2A10, SLC2A5, SLC2A9, SLC30A2, SLC34A2, SLC35G2, SLC37A2, SLC37A4, SLC38A3, SLC38A8, SLC39A10, SLC39A14, SLC39A2, SLC39A4, SLC39A5, SLC39A8, SLC3A1, SLC41A2, SLC43A1, SLC43A3, SLC44A3, SLC44A4, SLC45A3, SLC46A1, SLC46A3, SLC49A3, SLC4A4, SLC52A1, SLC5A5, SLC6A11, SLC6A14, SLC6A20, SLC6A8, SLC75A1, SLC7A2, SLC7A4, SLC7A5, SLC7A8, SLC8A2, SLC9A9, SLCO2B1, SLCO4A1, SLFN11, SLFN13, SLIT2, SLPI, SLURP1, SMARCA1, SMC1B, SMIM1, SMIM10, SMIM10L2A, SMIM22, SMIM24, SMIM3, SMIM31, SMKR1, SMOC1, SMOX, SMPD3, SMPDL3A, SMPDL3B, SMTNL2, SMYD3, SNAI2, SNTB1, SNX20, SNX31, SOBP, SORBS2, SOWAHA, SOWAHB, SOWAHC, SOX15, SOX17, SOX2, SOX21, SOX7, SOX9, SP5, SPA17, SPACA6, SPAG17, SPAG4, SPAG6, SPAG8, SPATA17, SPATA6L, SPDEF, SPECC1, SPEF1, SPEF2, SPI1, SPINK1, SPINK2, SPINK4, SPINK5, SPINK7, SPMIP6, SPN, SPNS2, SPON2, SPRR1A, SPRR1B, SPRR2A, SPRR2B, SPRR2D, SPRR2E, SPRR2F, SPRR2G, SPRR3, SPRR4, SPRY1, SPRY4, SQLE, SRD5A1, SREBF1, SRI, SRMS, SRRM3, SSC4D, SST, SSTR1, ST3GAL4, ST6GAL1, ST6GALNAC2, STAG3, STAR, STARD10, STARD13, STARD5, STC1, STC2, STEAP1B, STK26, STK32C, STMN2, STMN3, STON2, STX11, STX1A, STXBP6, SULT1A2, SULT1C2, SULT1E1, SUSD2, SUSD4, SVIL, SVIP, SVOPL, SYBU, SYDE1, SYK, SYN1, SYNE4, SYNGR3, SYNM, SYPL1, SYT12, SYT13, SYT17, SYTL1, TAAR1, TACSTD2, TAGAP, TBC1D16, TBX6, TCAF2, TCF15, TCHH, TCIM, TCTN1, TEF, TEKT1, TEKT2, TENM4, TESC, TESK2, TESMIN, TFAP2C, TFF1, TFF2, TFF3, TFPI2, TGFB1I1, TGFB2, TGFBR2, TGIF2, TGM1, TGM2, TGM5, TH, THBD, THEM5, TIAM1, TIMP1, TIMP2, TINCR, TIPE3, TJP3, TLCD4, TLCD5, TLE2, TLE4, TLE6, TLR2, TLR5, TLR8, TLX3, TM4SF1, TM4SF19, TM4SF4, TM4SF5, TMC4, TMC5, TMC8, TMCC3, TMEM117, TMEM125, TMEM139, TMEM154, TMEM178A, TMEM205, TMEM213, TMEM231, TMEM238L, TMEM255A, TMEM263, TMEM38A, TMEM40, TMEM45A, TMEM47, TMEM61, TMEM62, TMEM63A, TMEM63C, TMEM79, TMEM8B, TMEM9, TMEM92, TMEM97, TMEM98, TMOD1, TMPRSS11A, TMPRSS11B, TMPRSS11D, TMPRSS11E, TMPRSS11F, TMPRSS3, TMPRSS4, TMT1A, TMT1B, TMTC3, TNFRSF10C, TNFRSF11B, TNFRSF18, TNFRSF19, TNFRSF25, TNFSF10, TNFSF11, TNNC1, TNNC2, TNNI3, TNNT3, TNS3, TNS4, TOLLIP, TOM1L2, TOX3, TP53AIP1, TP53I11, TP63, TPD52L1, TPM1, TPM2, TPPP, TPPP3, TPRG1, TPRG1L, TREM2, TRERF1, TRIB3, TRIM10, TRIM15, TRIM29, TRIM31, TRIM36, TRIM54, TRIM69, TRIM7, TRNP1, TSC22D1, TSGA10, TSKS, TSLP, TSPAN1, TSPAN12, TSPAN13, TSPAN15, TSPAN2, TSPAN3, TSPAN4, TSPAN5, TSPAN7, TSPAN8, TSPOAP1, TST, TTC21A, TTC22, TTC39A, TTC9, TTLL12, TTLL6, TUBA4B, TUBB2B, TUBB6, TXNRD2, TYMP, TYROBP, UBXN10, UGT1A7, UGT2B7, ULBP2, UNC5A, UNC5B, UNC5CL, UPK3A, USH1C, USH1G, USP2, USP31, VANGL2, VASN, VAV2, VAV3, VAX2, VEPH1, VGLL1, VIL1, VILL, VLDLR, VMO1, VPS37D, VPS4B, VSIG10L, VSIG2, VSIG4, VSNL1, VSTM2L, VWA2, VWA3A, VWA5A, VWA7, WASF2, WDR38, WDR47, WDR54, WDR91, WFDC2, WFDC5, WNT2B, WNT4, WNT5A, WNT9A, WTIP, WWC1, XG, XRN1, ZBBX, ZBED3, ZBTB10, ZBTB7B, ZBTB7C, ZDHHC11B, ZFP36, ZFR2, ZG16B, ZIC5, ZMYND10, ZNF160, ZNF185, ZNF211, ZNF239, ZNF253, ZNF254, ZNF320, ZNF329, ZNF385A, ZNF433, ZNF436, ZNF444, ZNF532, ZNF579, ZNF607, ZNF608, ZNF620, ZNF662, ZNF69, ZNF711, ZNF738, ZNF750, ZNF844, ZNF853

Column: Table3.XLSX-Pyroptosis-BAK1
Caption: Click here for additional data file
Genes (24): BAX, CASP1, CASP3, CASP4, CASP5, CHMP2A, CHMP2B, CHMP3, CHMP4A, CHMP4B, CHMP4C, CHMP6, CHMP7, CYCS, ELANE, GSDMD, GSDME, GZMB, HMGB1, IL18, IL1A, IL1B, IRF1, IRF2

Column: Table3.XLSX-Necroptosis-TNF
Caption: Click here for additional data file
Genes (7): FADD, FAS, FASLG, MLKL, RIPK1, RIPK3, TLR3

Column: Table3.XLSX-Apoptosis-AIFM1
Caption: Click here for additional data file
Genes (31): AKT3, APAF1, APPL1, BMF, BNIP3L, BOK, CASP10, CASP2, CASP6, CASP7, CASP8, CD14, CHUK, CRADD, DFFA, DFFB, E2F1, HMGB2, IGF1, LY96, PPP3R1, TFDP1, TICAM1, TNFRSF1A, TNFSF10, TP73, TRAF2, UACA, UNC5B, YWHAE, YWHAG
